Paper: PMC12124566
Gene lists read by software from the paper's tables and supplementary files (Rummagene). Names were converted to human gene symbols, whatever the organism studied; row order is not kept.

Column: pone.0323683.s001.xlsx-Sheet1-S1_Table_Summary_for_significant_genes_in_ten_tissues_with_FUSION
Genes (11): ALDH2 CAPN12 CLN3 EIF2S1 HECTD4 NAA25 NUPR1 RPS26 SGF29 SULT1A2 SUOX

Column: pone.0323683.s002.xlsx-Sheet1-S2_Table_S2_Summary_for_pleiotropic_genes_in_ten_tissues_with_coloc
Genes (16): AGRN BABAM1 CACNA1G CLCN6 FES FGF5 FURIN GDNF METAP1 RPS26 SNX31 SULT1A2 SUOX TIGAR VEGFA ZNF706
